Paper: PMC9647000
Source: Rummagene, which extracts columns of genes from supplementary tables. Genes are given as human symbols even where the study used another organism, and not in the table's order.

Column: DataSheet_1.docx-0-Marker
Caption: CD16, CD11b, anti-HLA-DR, CD54, CD62L, anti-TLR4, anti-TLR5, CD163, CD121b and CD206 (specific information in **Supplementary Table 1**)  Click here for additional data file
Genes (9): CD14, CD163, CEACAM8, FCGR1A, ICAM1, PTPRC, SELL, TLR4, TLR5
